Paper: PMC11058792
Gene lists read by software from the paper's tables and supplementary files (Rummagene). Names were converted to human gene symbols, whatever the organism studied; row order is not kept.

Column: Table1.docx-0-Marker
Genes (6): PTPRC, SIGLEC1, CD163, TFRC, CD93, GYPA

Column: Table1.docx-1-Primers
Genes (6): FDCSP, PI16, IL33, ITGAM, PLAUR, GAPDH
